Paper: PMC8994633
Source: Rummagene, which extracts columns of genes from supplementary tables. Genes are given as human symbols even where the study used another organism, and not in the table's order.

Column: jir-15-2199.nxml--Gene_Symbol
Caption: <0.05 and absolute fold-change value >1.5, including 11 up-regulated genes and 17 down-regulated genes (**Table 1**)  The 28 DEAGs in ARDS Samples Compared to Healthy SampleATG9ARAB24SH3GLB1ATG16L2NLRC4MAP1LC3ACTSDCTSBTNFSF10CFLARSERPINA1MYCBNIP3HSP90AB1PARP1HSPA8PELP1RHEBATICBIRC5EEF2ITGB1SPNS1PEA15BAG3ITGA3SIRT1ERBB2
Genes (28): SIRT1, CFLAR, MAP1LC3A, BNIP3, CTSB, ITGA3, MYC, SH3GLB1, PARP1, ATG16L2, BIRC5, SPNS1, ITGB1, TNFSF10, HSPA8, HSP90AB1, SERPINA1, CTSD, EEF2, PELP1, ERBB2, RHEB, PEA15, ATG9A, RAB24, NLRC4, BAG3, ATIC
